Paper: PMC8282705
Gene lists read by software from the paper's tables and supplementary files (Rummagene). Names were converted to human gene symbols, whatever the organism studied; row order is not kept.

Column: v1.xml-Table_3-Gene
Genes (16): ALPL, ANKH, DEFB1, ESRRB, FGF10, FGF3, FGFR1, MMP1, MMP2, MMP3, MMP9, SAP30BP, SASH1, TGFBR1, TIMP2, TNC
